Paper: PMC10979106
Gene lists read by software from the paper's tables and supplementary files (Rummagene). Names were converted to human gene symbols, whatever the organism studied; row order is not kept.

Column: main.nxml-Table_1-SOURCE_GENE_NAME; mmc1.docx-0-Source_Gene_name
Genes (9): PARD3B, DNA2, EEA1, CDC42BPB, RTN1, SEL1L3, ESYT2, KANSL1, APAF1

Column: main.nxml-Table_2-SOURCE_GENE_NAME; mmc1.docx-1-Source_Gene_name
Genes (9): PGAP1, RUFY3, ATXN2, STX6, SLC8A1, ZNF394, ZBTB20, NSD2, ACACA
